Paper: PMC11193723
Source: Rummagene, which extracts columns of genes from supplementary tables. Genes are given as human symbols even where the study used another organism, and not in the table's order.

Column: 41598_2024_Article_64872.nxml-Table_2-Gene
Genes (13): IFNB1 IL10 ACOD1 IL6 TNF TMEM119 SOD2 P2RY12 CX3CR1 ACTB IL1B NOS2 CD74
